Paper: PMC9873570
Source: Rummagene, which extracts columns of genes from supplementary tables. Genes are given as human symbols even where the study used another organism, and not in the table's order.

Column: 41591_2022_2122_MOESM3_ESM.xlsx-S_Table3-Unnamed_1
Caption: being at least 10 years old and alive on 1 January 1995 (Supplementary Table **1a**)  Supplementary Tables 1−28
Genes (291): WNT2B PIK3CG ARHGAP10 NOL4L EMC10 GPSM1 DGKB CELSR2 HOXC4 ZPR1 RSPO3 PLPPR1 ABCA1 ZXDA JPH2 NEUROG3 CTNNA3 IPO11 SLC4A10 ANKRD17 CDKAL1 BACH2 CYP17A1 GAS6 UBXN2B PREX1 WFS1 TMPRSS15 UBE3C GLP1R MUC16 MAGOH KLF14 RGS17 GLDC PDE10A NTM EML1 ZSWIM6 NPNT PHOSPHO1 EIF5A2 KLF13 SH2B3 MECOM TFCP2 DCPS CNOT2 GSE1 KLHL29 SPIRE2 FUT2 CCND2 PRKAA2 PRKCE SOX17 NPR3 LACTBL1 ZMIZ1 FOXD2 EDA2R KLHL42 HMGA2 JAG1 DIAPH2 SPIN4 LDLR ADCY5 SCT KCNQ1 SLC38A10 APOLD1 CACNB2 SEPTIN5 TRIM36 APOB PHKB IFTAP NEDD4L CDC123 TRIM5 DYNLRB2 VDR PHF8 RNF43 GLIS3 LRRC4C TGFB2 HOXA13 ZBBX FTO TIMD4 IRS1 UBQLN4 CHDH ABCG8 SNX5 GMDS ARB2A INSR ARHGAP42 APOC1 BTC CITED2 NDUFAF6 RBM47 RTL9 ACE NOS3 LHX5 GHR TBC1D19 KCNK3 RYK EIF5 FES CAPN9 CRYBA2 WT1 UNC5C CACNA1H CES3 ENPEP HHEX TXNL4B SUGP1 ABHD17C SBNO1 ABCA5 HNF1B LINGO1 BCL11A NFIL3 PKP4 PPARG GNPDA2 PTP4A2 TCF7L2 DOCK7 L3MBTL3 HGFAC MRAS MAFB DACH1 RREB1 RERGL ZFPM2 INO80 ARHGAP24 NCAM2 MLLT3 AKT2 ORAI2 OVOL1 KCNJ11 PPP1R3B FGF9 OSBPL3 SLC30A8 LPL NPC1L1 GALNT13 ZFHX4 KCTD21 CD177 CASZ1 BAG3 RPS6KA3 NFATC1 SEPTIN9 XBP1 CDPF1 H4C3 ANKFN1 HNF1A SLC4A4 MTNR1B INSIG2 COBLL1 MYO9B NPBWR2 UBE2E2 SULT1E1 PDE3A OGFRL1 MACF1 AKAP6 TNRC6A GUCY1A1 CEP250 CDH4 PLEKHG1 WDR72 SBF2 SCN9A RUNX3 FARP1 GLTPD2 IGF2BP2 ASGR1 H3-3B PXK CELF1 SPRY2 ABO TRPS1 CSK INSIG1 SORCS3 CRTAC1 DUSP9 USP38 SLC12A3 BABAM2 PCSK9 SLC7A1 SMG6 ZNF469 SPATS2 MROH1 FOXA2 PROX1 HMGCR WNT3A FERMT1 CYP2W1 HTR4 NGF RALGPS1 GTF2I TNN CDC25A NFIX DMRTA2 ZNF831 VPS13C PDILT STK10 ARID1A USP32 CD180 KIDINS220 KLRG1 HBS1L JADE2 NAT2 NPR2 MAPK4 GOLPH3L TRIB1 PLEKHG5 RIN3 SLC12A7 HSD17B1 MACROD2 SKI MC4R FBXL19 FGF5 PNPLA3 EBF1 GLCE TBX3 LRRC55 KLF8 RNF123 PIK3C3 ACTN1 FARP2 MYLIP TREH CABCOCO1 OPHN1 HLA-DQA1 PAM VEGFA PLCE1 MSL2 ATP2B1 SLC4A7 ARAP1 GNG7 SHROOM3 CTRB2 SALL1 IRX1 SIK1 FBRSL1 NRXN3 LPA MTARC1

Column: 41591_2022_2122_MOESM3_ESM.xlsx-S_Table4-Unnamed_1; 41591_2022_2122_MOESM3_ESM.xlsx-S_Table5-Unnamed_1; 41591_2022_2122_MOESM3_ESM.xlsx-S_Table6-Unnamed_1; 41591_2022_2122_MOESM3_ESM.xlsx-S_Table9-Unnamed_1
Caption: being at least 10 years old and alive on 1 January 1995 (Supplementary Table **1a**)  Supplementary Tables 1−28
Genes (287): STK10 TBC1D19 PCSK9 PLCE1 CD180 USP32 PHKB CDC123 MUC16 LPL MRAS LRRC4C NFATC1 ASGR1 NFIX GAS6 CELF1 HNF1A RSPO3 HNF1B CCND2 EMC10 FBRSL1 CITED2 FTO BCL11A CES3 FBXL19 PLEKHG5 SUGP1 NPR3 ZMIZ1 GLP1R KIDINS220 GLDC CD177 FUT2 VEGFA RALGPS1 WNT3A TRIB1 PDILT MACROD2 MTNR1B CACNA1H H4C3 RBM47 LRRC55 ARHGAP42 HMGCR PKP4 TRIM36 RYK SBF2 PRKAA2 CAPN9 TFCP2 PHOSPHO1 OPHN1 GPSM1 FERMT1 PDE10A SLC7A1 TREH CYP17A1 HBS1L KLHL29 JAG1 FES EIF5A2 LDLR CYP2W1 EBF1 DMRTA2 UBE2E2 TMPRSS15 IRS1 PXK NTM SLC12A3 CELSR2 NOS3 SLC30A8 CDC25A HOXA13 FOXD2 APOLD1 SH2B3 NFIL3 TIMD4 DYNLRB2 L3MBTL3 NRXN3 KCNQ1 MAFB SPRY2 OSBPL3 SORCS3 ZXDA MC4R SHROOM3 MTARC1 NGF NPBWR2 BACH2 CRTAC1 GTF2I RERGL MYLIP JPH2 HOXC4 GUCY1A1 SCN9A CACNB2 SALL1 SNX5 CEP250 GNG7 IFTAP EIF5 SCT SBNO1 NPNT PLPPR1 ABCA1 PTP4A2 NEDD4L NPR2 ZFPM2 ZSWIM6 SPATS2 AKT2 XBP1 APOC1 IGF2BP2 MSL2 ENPEP ZFHX4 JADE2 GLTPD2 KLRG1 CRYBA2 SLC4A7 UNC5C DUSP9 TBX3 NAT2 APOB PIK3CG RIN3 ADCY5 WNT2B WT1 SLC4A10 MACF1 GLIS3 NEUROG3 SLC12A7 KCNK3 ARID1A KLHL42 DIAPH2 CSK ARAP1 KCTD21 ZNF469 ABO IPO11 ZPR1 MLLT3 MROH1 SEPTIN5 TNN CASZ1 BTC EML1 SOX17 PIK3C3 MECOM ACE SKI KLF13 TXNL4B HLA-DQA1 RGS17 ANKRD17 ORAI2 KLF8 ATP2B1 WDR72 NDUFAF6 PHF8 PREX1 FOXA2 VDR KLF14 FGF5 OVOL1 LINGO1 ZNF831 HHEX VPS13C RTL9 RPS6KA3 TGFB2 INSR TCF7L2 LPA GNPDA2 HSD17B1 SEPTIN9 PLEKHG1 KCNJ11 PAM IRX1 RNF123 RREB1 UBQLN4 HGFAC NPC1L1 CDPF1 H3-3B ZBBX MAPK4 PPARG HTR4 CTNNA3 TRPS1 TRIM5 UBE3C CNOT2 SPIN4 COBLL1 SIK1 RUNX3 AKAP6 INSIG2 ARHGAP10 SULT1E1 RNF43 ACTN1 GOLPH3L SPIRE2 CDKAL1 CTRB2 PRKCE WFS1 LHX5 TNRC6A CHDH FARP2 DCPS USP38 INSIG1 NOL4L EDA2R PROX1 MAGOH OGFRL1 GALNT13 FARP1 LACTBL1 GLCE GSE1 DOCK7 GMDS BAG3 BABAM2 FGF9 SLC38A10 UBXN2B MYO9B PDE3A ABCA5 PPP1R3B ABHD17C SMG6 INO80 SLC4A4 CABCOCO1 HMGA2 ARHGAP24 ANKFN1 DGKB DACH1 ABCG8 PNPLA3

Column: 41591_2022_2122_MOESM3_ESM.xlsx-S_Table7-Unnamed_3
Caption: being at least 10 years old and alive on 1 January 1995 (Supplementary Table **1a**)  Supplementary Tables 1−28
Genes (14): ZNF703 ZNF311 PDCD6IP SEC31A DCAF12L1 ARG1 METTL4 TMEM163 TUBG1 FAM20C TRAPPC12 PCDH7 HLA-DQB1 ITGA9

Column: 41591_2022_2122_MOESM3_ESM.xlsx-S_Table10-Unnamed_1
Caption: being at least 10 years old and alive on 1 January 1995 (Supplementary Table **1a**)  Supplementary Tables 1−28
Genes (36): PIK3CG WNT2B PRKAA2 TCF7L2 KCNK3 MAFB ZBBX ZPR1 APOC1 BTC RTL9 FGF9 ANKRD17 ASGR1 CD177 TRIB1 ABO DUSP9 HOXA13 PCSK9 TIMD4 CDKAL1 WFS1 NEUROG3 LDLR NPC1L1 PPP1R3B CELSR2 HTR4 TXNL4B ENPEP CCND2 HMGCR JPH2 CASZ1 APOB

Column: 41591_2022_2122_MOESM3_ESM.xlsx-S_Table11-Unnamed_1; 41591_2022_2122_MOESM3_ESM.xlsx-S_Table23-Unnamed_1
Caption: being at least 10 years old and alive on 1 January 1995 (Supplementary Table **1a**)  Supplementary Tables 1−28
Genes (316): HGFAC IPO11 PPARG PTP4A3 EBF1 ENPEP HDAC9 DOCK7 MYLIP LRFN2 PRKCE GML SCARB1 ATP2B2 SOX17 STAG1 NFATC2 PHB1 YES1 CCDC146 NOTCH2 NAT2 APOE VDR NACA PROX1 PLCE1 NOS3 ATP2B1 NCAM2 KL ACE MRAP RAC1 NTM CNTFR BTNL2 DCPS PHACTR4 MBNL2 ASGR1 HFE PAQR8 MAFB CACNA1H ARID1A NEGR1 MAPK4 NEDD4L CASZ1 BICC1 FERMT1 TBC1D16 PDILT RERGL KLHL42 HNF1A APOLD1 CETP CDKAL1 SMG6 CYP17A1 ARHGAP24 INSR HSD17B12 HOXA13 OLA1 KLF13 OPRL1 TLE1 FGD5 CITED2 HBS1L MPPED2 WNT6 SNTG1 PLCB1 EYA4 GNPDA2 SPRY2 ADCY3 ZNF266 ALKAL2 CAPN9 WDR72 ADRA2A CELSR2 RASSF6 OVOL1 KLF8 FBRSL1 ETS1 FAM185A ANK1 METTL15 IL38 KCNK3 CACNB2 OGFRL1 ZBED3 KCNQ1 TIMD4 CCND2 PDHB COASY PTGFRN KAT2B RPS6KA3 BNC2 WFS1 PAM DNAH11 PRKAA2 EDNRA PLEKHG1 ATF1 NPC1L1 NFAT5 BCL11A ZC3H11B ZSWIM6 PCSK9 EBF2 PREX1 KDM4B HNF4G HMGA2 VMP1 SLC4A10 MECOM MYO9B CACNA1D CEP68 ZMIZ1 RTL1 NUDT3 CD177 RSRC1 NRIP1 MYH11 SNX5 NOL4L ARHGEF3 ABCG8 UNK STK33 HSF2BP NMT1 PPP1R1C TRMU FTO ZNF318 LPXN HOXC4 MC4R TSPAN8 BCL2 HSPG2 HTR4 GUCY1A1 ZPR1 PDE10A UBE3B ARHGAP19 DACH1 CDC25A NDUFAF6 SLC30A8 LPL ARAP1 WNT2B NPR3 TBC1D19 HHEX SOCS2 CABS1 CYP7A1 PDE3A SLC4A7 HNF1B CDC123 LRBA UBE3C CTNNA3 PHIP DUSP9 IRX1 CDC73 SORCS3 NLGN1 LMNA RBM47 RYK ABHD17C CABCOCO1 LDLR ATXN2 GAS6 SBF2 ZXDA TRIM36 IRS1 ZFPM2 FOXC1 GTF2I NPNT ACTN1 TFAP2B ABCA6 FURIN FUT2 SLC7A1 GLI2 NRXN3 CACNA1A ABO RBM6 RCHY1 ANKH TRIB1 UNC5C TRPS1 RALGPS1 GLTPD2 TNRC6A RMC1 TMPRSS11E MADD PRDM16 LPA TBC1D1 MAD1L1 PDP2 MTNR1B CCDC141 FGF9 C2CD4A MCM6 TCF4 SPC25 KIAA0825 ACSL1 AKT2 CLIC4 OLFML3 OCIAD2 CACNA1C ADCY9 LINGO1 JAG1 BAG3 ARHGAP15 MACF1 RREB1 GPSM1 FBN2 TBX2 FGF5 PKN2 SEPTIN5 CTRB2 PKIG NEUROG3 TCF7L2 TBX3 GSE1 PIK3CG LPP FBXW7 USP38 LMAN1L ZNF831 IGF2BP2 PPP1R3B ZNF280D PRDM6 CMIP HMGCR KLF14 KCNJ11 SEPTIN9 APOB RSPO3 UBE2E2 PLEKHA1 ABCA1 SETBP1 INO80 ADCY5 JADE2 WT1 HAPLN4 XBP1 ERAP1 GLCE ARHGAP42 HIVEP2 WNT3A PNPLA3 MTIF3 BLK GNG7 MAGOH FIGN CHMP1A PKP4 GC LEF1 AUTS2 ZNF507 NSD1 SLC30A5 DGKB MRAS PIGU AR

Column: 41591_2022_2122_MOESM3_ESM.xlsx-S_Table14-Unnamed_9
Caption: being at least 10 years old and alive on 1 January 1995 (Supplementary Table **1a**)  Supplementary Tables 1−28
Genes (91): GPRC5C NPC1L1 EML1 COBLL1 ABCG8 CDPF1 GAS6 GAB2 ANKRD17 HK1 HAPLN4 TXNL4B GCKR DIAPH2 PLG PLEKHG5 TMED4 ASGR1 ZNF646 APOC3 PLPP3 HGFAC RAB3D SNX10 SKI MYRF PNPLA3 DRC11L KCNQ1 APOE RFLNA ABO IFNE ZC3HC1 INSIG2 LIPC NTN5 VEGFA TRIM5 MTARC1 ANGPTL4 TCF7L2 ABCA1 PCSK9 HMGCR TCTN2 APOC1 SLC22A1 DOCK7 LPA SUGP1 CYP2W1 CELSR2 RTL9 ATXN1 DCPS CCND2 ZPR1 GIPR INO80 PLEKHH2 KIAA0040 ZHX3 SYNJ2BP TRPS1 CRYBA2 MKRN2 ICAM1 ABCG5 PXK NPBWR2 ARID1A APOB HNF1A ABCA6 MEP1B PRKCE KLRG1 COG5 L3MBTL3 CETP CBLC PHLDB1 PLEKHN1 CEP250 ZFPM1 H3-3B USP24 LDLR VMO1 MYLIP

Column: 41591_2022_2122_MOESM3_ESM.xlsx-S_Table15-Unnamed_9
Caption: being at least 10 years old and alive on 1 January 1995 (Supplementary Table **1a**)  Supplementary Tables 1−28
Genes (145): SCNN1D DBH CABCOCO1 GOSR2 UBQLN4 ACAP1 CACNA1D GTF2I SEPTIN9 SHKBP1 RPS6KA3 TNNI2 DLG4 ENPEP PLCE1 ARHGAP24 MACROD2 GIP ARHGAP10 CES3 INSR FES GSE1 SLC38A10 PHKB C20orf203 ABHD17C GOLPH3L RASGRP2 RIN3 SLC35F3 SUN1 WNT2B FTO CACNA1A ZC3H12B SBF2 CSK SORCS3 MAPK4 INO80 VDR CACNB2 PRDM16 PDE3A LSP1 PRKAG2 TNS2 SARDH GUCY1A1 ATP5F1E PLPP3 DACH1 ACTN1 GLDC GLCE APOA1 PKP4 DAB1 RIMS1 ANKFN1 FARP2 CLCN6 CASZ1 C12orf56 NOS3 NPNT RHCG APOE HSF2BP HOXC4 PDE10A CLIC4 TPX2 SOX6 ALDH16A1 PREX1 WNT3A ODAD3 NTM OVOL1 ATP2B1 PDILT TP53INP1 CACNA1H ZBBX TIAL1 PLEC KANK2 OSBPL3 ZNF831 MYO9B WT1 KCNK3 ELOF1 FARP1 RALGPS1 KLF13 SLC12A3 TNRC6A CELF1 CDC25A ACOX1 BAG3 RBM47 REXO1 SH2B3 DIP2B IL4I1 GPATCH2 DYNLRB2 CDKN1B GNG7 PLEKHG1 TGFB2 VAMP3 FBN2 HTR4 ADAMTS12 BACH2 BCAR1 ZNRF3 ZFPM2 C22orf31 CEP164 SLC39A12 ARHGAP42 CUX2 PDIA2 LRRC10B NFATC1 SLC7A1 RAVER1 COL4A4 SPAG8 CRHR1 PPAN RNF43 SMG6 EXD3 GMDS LY6D SLC4A10 UPF3A CLTCL1

Column: 41591_2022_2122_MOESM3_ESM.xlsx-S_Table16-Unnamed_9
Caption: being at least 10 years old and alive on 1 January 1995 (Supplementary Table **1a**)  Supplementary Tables 1−28
Genes (58): UBE2E2 PRC1 KCNQ1 ZMIZ1 THADA ARHGAP19 ZFP36L2 INSR MTNR1B STARD10 WFS1 NDUFAF6 WDR59 GLP1R ABCC8 VEGFA HMGA2 ATP2A3 SUGP1 IGF2BP2 UBE3C LRFN2 APOE TCF7L2 ADCY5 FAIM2 SCT CDKAL1 TH PAM TSPAN8 HSD17B1 CTRB2 AOC1 ATP5F1E CTNNA3 YKT6 KLHL42 NRXN3 EIF5A2 CCND2 JADE2 ORAI2 FTO MRAS AKT2 JPH2 HNF1A CMIP VPS13C GPSM1 UNC5C PPARG SLC30A8 RREB1 RMC1 RGS17 HNF1B

Column: 41591_2022_2122_MOESM3_ESM.xlsx-S_Table17-Unnamed_9
Caption: being at least 10 years old and alive on 1 January 1995 (Supplementary Table **1a**)  Supplementary Tables 1−28
Genes (17): CELSR2 WNT2B APOE DBH SH2B3 PLPP3 NOS3 HOXC8 ODAD3 GML KCNK3 TCF7L2 CDH4 PCSK9 CLCN6 FBN2 CASZ1

Column: 41591_2022_2122_MOESM3_ESM.xlsx-S_Table19-Unnamed_5
Caption: being at least 10 years old and alive on 1 January 1995 (Supplementary Table **1a**)  Supplementary Tables 1−28
Genes (24): ARHGAP19 FARP1 NFATC1 INO80 BACH2 ZC3H12B RPS6KA3 MRAS KLF13 SLC12A3 DIAPH2 C12orf56 SKI FAIM2 PHKB KIAA0040 PLEKHN1 SLC35F3 RMC1 MEP1B RGS17 PKP4 GLDC MACROD2

Column: 41591_2022_2122_MOESM3_ESM.xlsx-S_Table22-Unnamed_7
Caption: being at least 10 years old and alive on 1 January 1995 (Supplementary Table **1a**)  Supplementary Tables 1−28
Genes (9): C12orf56 KLF13 RMC1 RGS17 ARHGAP19 GLDC FAIM2 DIAPH2 PKP4
